Paper: PMC11726638
Gene lists read by software from the paper's tables and supplementary files (Rummagene). Names were converted to human gene symbols, whatever the organism studied; row order is not kept.

Column: CTM2-15-e70180-s002.docx-2-Primer
Genes (10): IFI44 RRM1 RSAD2 CSF2 GAPDH NLRP3 IL6 CMPK2 CCL5 CASP1

Column: CTM2-15-e70180-s002.docx-6-Gene_Symbol
Genes (20): RTP4 RFC4 MCM6 HERC5 ISG15 DDX60 GMNN OASL CCNB1 RRM1 TIPIN CMPK2 RFC3 PBK IFI44 RSAD2 RRM2 ZWINT RIGI UBE2T
